Paper: PMC5485257
Gene lists read by software from the paper's tables and supplementary files (Rummagene). Names were converted to human gene symbols, whatever the organism studied; row order is not kept.

Column: v1.xml-Table_1-Host_DUB
Genes (14): USP11 USP17L2 USP7 USP20 STAMBPL1 USP22 USP15 UCHL1 OTUB1 USP10 CYLD USP14 TNFAIP3 USP18
